Paper: PMC4263473
Source: Rummagene, which extracts columns of genes from supplementary tables. Genes are given as human symbols even where the study used another organism, and not in the table's order.

Column: pone.0114806.s001.doc-0-GENE-ID
Caption: cell line MG63 and found no changes in proliferation after treatment (S1 Figure in **S1 File**)  Supplementary Information. S1 Figure, Influences of IVSWT on MG63 proliferation. Shockwave treatment with different energy flux densities had no visible effects on MG63 proliferation. S2 Figure, IVSWT-induced changes of EC adhesion and LEC permeability. (A) The ability of LECs to reattach to a fibronectin-coated surface after shockwave treatment was significantly decreased when cells were stimulated on Cytodex-1 microcarrier beads. (B) HUVEC adhesion was not influenced by IVSWT. (C) Quantification of LEC monolayer permeability demonstrates an increase in permeability right after treatment which decays after 4 hours. P-values: *** ≤0.01, ** ≤0.1, * ≤0.5. S3 Figure, IVSWT-mediated influences on in vitro vasculogenesis. (A) Stimulation of HUVEC/ASC co-cultures on day 0 with following incubation for 7 days showed no visible changes in the amount of junctions, tubules, total and mean length of the developed networks. (B) Network stimulation on day 2 after seeding with fixation on day 4 revealed no effect of IVSWT on vasculogenesis. (C) Choosing an EC∶ASC ratio of 1∶0.5 instead of 1∶1 revealed a converse effect to the 1∶1 ratio results (Shown in figure 2). The amount of junctions, tubules and the total length of tubules decreased whereas the mean tubule length increased. Scale bar = 200 µm. P-values: *** ≤0.01, ** ≤0.1, * ≤0.5. S4 Figure, Flow cytometry analyses of LEC and HUVEC marker expression after IVSWT. (A) Cell surface expression of CD31, VE-Cadherin, VEGFR2, VEGFR3 and LYVE-1 on LECs did not change upon IVSWT whereas a significant upregulation of podoplanin was observed. (B) The expression of CD31, VE-Cadherin, CD146, VEGFR2 and Tie-2 on HUVECs did not change significantly after IVSWT. (C) The upregulation of podoplanin on LECs is energy flux density dependent. 0.03 and 0.09 mJ/mm2 suppressed, whereas 0.07 and 0.09 mJ/mm2 increased podoplanin expression. P-values: *** ≤0.01, ** ≤0.1, * ≤0.5. S5 Figure, Gene ontology (GO) Analysis of genes differentially expressed in the sorted LEC subpopulations. (A) Functional annotation cluster of all annotated genes that are higher expressed in podoplaninhigh cells (A1), or higher expressed in podplaninlow cells (A2). (B) Functional annotation chart, including tissue expression, of all annotated genes that are higher expressed in podoplaninhigh cells (B1), or higher expressed in podplaninlow LECs (B2). All analyses were performed using DAVID (Database for Annotation, Visualization and Integrated Discovery) at http://david.abcc.ncifcrf.gov/home.jsp. S6 Figure, Correlation analysis of putative mRNA∼ microRNA networks in IVSWT treated LECs. (A) Network visualization of mRNA transcripts down-regulated in podoplaninhigh LECs (yellow boxes) and targeting microRNAs (blue boxes) with negatively correlating expression (i.e. up-regulated in podoplaninhigh LECs). (B) Analogous network visualization for mRNA transcripts up-r [...]
Genes (5): ALDH1A1, BMX, FMO3, SERPINE2, VWF

Column: pone.0114806.s001.doc-1-GENE-ID
Genes (9): CD47, HIP1, ITCH, PDPK1, RAD21, RASEF, SART3, SYTL4, TMEM71
